Paper: PMC4516040
Source: Rummagene, which extracts columns of genes from supplementary tables. Genes are given as human symbols even where the study used another organism, and not in the table's order.

Column: v1.xml-Table_1-Gene
Genes (28): ACTB, ACTL6A, ACTL6B, ARID1A, ARID1B, ARID2, BCL11A, BCL11B, BCL7A, BCL7B, BCL7C, BRD7, BRD9, DPF1, DPF2, DPF3, PBRM1, PHF10, SMARCA2, SMARCA4, SMARCB1, SMARCC1, SMARCC2, SMARCD1, SMARCD2, SMARCD3, SMARCE1, SS18L1
